Paper: PMC11903733
Source: Rummagene, which extracts columns of genes from supplementary tables. Genes are given as human symbols even where the study used another organism, and not in the table's order.

Column: DataSheet1.docx-0-Target
Genes (20): ABL1 ABL2 ALK AXL BLK BMX BTK CDK12 CDK8 CSF1R DDR1 DDR2 EPHA1 EPHB1 EPHB2 EPHB3 EPHB4 ERBB2 ERBB4 PLK1

Column: DataSheet1.docx-0-Target_1
Genes (20): CDK13 CDK19 FES FGFR1 FGFR2 FGFR3 FGFR4 FGR FRK FYN ITK JAK1 JAK2 JAK3 KDR KIT MAP3K20 PIM1 RAF1 ROS1

Column: DataSheet1.docx-0-Target_2
Genes (20): CDK1 CDK2 CDK3 CDK4 CDK5 CDK6 CDK7 LTK LYN MERTK MET MST1R MUSK NTRK1 NTRK2 NTRK3 PDGFRA PDGFRB PLK2 PTK2
